Paper: PMC8947317
Gene lists read by software from the paper's tables and supplementary files (Rummagene). Names were converted to human gene symbols, whatever the organism studied; row order is not kept.

Column: tables1_ddab294.xlsx-top_loci-Locus
Caption: study, we do provide extended functional enrichment validation results comparing tool-specific CS95% (Supplementary Material, **Figs S4**)  Click here for additional data file
Genes (75): ASXL3, BIN3, BRIP1, BST1, C5orf24, CAB39L, CAMK2D, CD19, CHD9, CHRNB1, CLCN3, CRHR1, CRLS1, CTSB, CYRIB, DLG2, DNAH17, DYRK1A, ELOVL7, FAM171A2, FAM47E-STBD1, FBRSL1, FCGR2A, FGF20, FYN, GALC, GBF1, GCH1, GPNMB, HIP1R, HLA-DRB5, IGSF9B, INPP5F, IP6K2, ITGA8, ITPKB, KCNIP3, KCNS3, KPNA1, KRTCAP2, LCORL, LRRK2, MAP4K4, MBNL2, MCCC1, MED12L, MEX3C, MIPOL1, NOD2, NUCKS1, PAM, RETREG3, RIMS1, RIT2, RNF141, RPS12, RPS6KL1, SATB1, SCAF11, SETD1A, SH3GL2, SIPA1L2, SLC2A13, SNCA, SPPL2B, SPTSSB, STK39, SYT17, TMEM163, TMEM175, TRIM40, UBAP2, VAMP4, VPS13C, WNT3
